Source: Rummagene, which extracts columns of genes from supplementary tables. Genes are given as human symbols even where the study used another organism, and not in the table's order.

Genes (6): C2, C3, C4A, C5, C6, C7
Column: 12880_2022_Article_923.nxml--Position
Caption: Forty-six images of the test data were estimated. Of a total of 3**2**  Intersection over union (IoU) of each cervical spineC1C2C3C4C5C6C7Average

Paper: PMC9644540
